Gene lists read by software from the paper's tables and supplementary files (Rummagene). Names were converted to human gene symbols, whatever the organism studied; row order is not kept.

Genes (9): HYAL1, NCAM1, NELL1, PGLYRP1, PLA2R1, SEZ6L2, SULF1, THBS1, THSD7A
Column: sfaf115.nxml-Table_2-Antigen

Genes (6): HYAL1, PGLYRP1, SEZ6L2, SULF1, THBS1, THSD7A
Column: sfaf115_supplemental_file.docx-0-Target_antigen_identified_on_LM_MS

Paper: PMC12214870
